Gene lists read by software from the paper's tables and supplementary files (Rummagene). Names were converted to human gene symbols, whatever the organism studied; row order is not kept.

Genes (7): TWIST1, JMJD6, CDH1, CDH2, SNAI1, VIM, GAPDH
Column: ol-18-06-5843.nxml--Gene_name
Caption: by using GAPDH as reference (15). The primers for each gene are listed in **Table I**  Primer sequences for each geneJMJD6SNAI1VIMTWIST1CDH1CDH2GAPDH

Paper: PMC6865058
